Paper: PMC10776601 (part 17 of 47)
Source: Rummagene, which extracts columns of genes from supplementary tables. Genes are given as human symbols even where the study used another organism, and not in the table's order.

Column: 41598_2024_51427_MOESM2_ESM.xlsx-8_ShScr_TMZ_Jensen_Enrichr-Unnamed_76
Caption: DMSO and shMfn1 TMZ cells, respectively, detected in three replicates per condition (Supplementary Dataset **S1**)  Supplementary Dataset S1
Genes (72): ACO2, ACTL6A, ADH5, ADI1, AIMP1, ALB, ANXA4, ANXA5, AP2A2, AP2B1, ATIC, ATP6V1C1, ATP6V1D, BMP1, BTF3, CADM1, CNN3, COPE, COPS5, CYB5A, DBNL, DLD, DYNC1I2, EHD1, FASN, FUS, GLG1, GSTM2, H4C1, HMGB1, HNRNPC, HNRNPK, HSP90AA1, HSPA2, HSPA8, IDH2, IGF2R, ITM2C, L1CAM, MAN2B1, MAN2B2, MAP4, MCAM, MCM3, MCM7, MDH2, MSN, NEO1, PFKL, PHGDH, PLSCR1, PPP4C, PSMB4, PTGR2, QDPR, RAB11B, RAC1, RCC2, RPL13, RPS2, RPS24, SEC31A, SGCE, SOD1, SULF2, TCN2, TIMP1, TUBA1A, TYR, UGGT1, VAMP8, YARS1

Column: 41598_2024_51427_MOESM2_ESM.xlsx-8_ShScr_TMZ_Jensen_Enrichr-Unnamed_77
Caption: DMSO and shMfn1 TMZ cells, respectively, detected in three replicates per condition (Supplementary Dataset **S1**)  Supplementary Dataset S1
Genes (72): ADSL, AIMP1, ANXA1, AP1G1, API5, ARCN1, ARPC2, ARSB, ASNS, ATP6V1C1, AXL, C2, CASP8, CDK2, CLIC1, CNN2, COPS4, CSTB, CTSB, DDB1, DNM1L, EIF5B, FABP5, FASN, FERMT2, FIS1, FUCA2, GLG1, GNAS, GNB2, GNG12, GRPEL1, GSTM2, HSP90AB1, HSPA4, HSPA8, IDH1, KXD1, L1CAM, MAP1LC3B, MAPK10, MCAM, NEB, NEDD4, NEO1, NUTF2, PAFAH1B2, PDLIM5, PFKL, PRDX6, PSMB5, RAB10, RANGAP1, RDX, RPL18, RPS23, RPS26, RPS27, SAE1, SFPQ, SGCE, SNX5, SNX6, SSBP1, TF, TIMP1, TOLLIP, TUBB4B, TYR, VAMP8, VWA5A, YWHAB

Column: 41598_2024_51427_MOESM2_ESM.xlsx-8_ShScr_TMZ_Jensen_Enrichr-Unnamed_78
Caption: DMSO and shMfn1 TMZ cells, respectively, detected in three replicates per condition (Supplementary Dataset **S1**)  Supplementary Dataset S1
Genes (70): AKR1B1, ANXA1, ANXA2, ANXA6, AP1M1, APEX1, ARCN1, ARPC3, BST2, C2, CAB39, CCT7, COL1A1, COPS5, CTSD, DCLK1, DDB1, DYNLL1, EEF2, EHD3, EIF6, FARSB, FN1, FUBP1, FUCA1, GAR1, GCLC, GFAP, GNB1, H3-3A, HEXB, HNRNPK, HSP90AA1, HSPA4, IGF2R, ITGA4, ITM2B, L1CAM, MANBA, MCAM, MDH2, MYH10, MYH9, MYO1C, NME1, NMT1, NUCB1, PA2G4, PAFAH1B1, PKM, PRDX3, PRMT5, PSMA5, PSMB2, RBM3, RDX, RPL18, SDCBP, SEC31A, SMPD1, SNX5, ST13, SULF2, TF, TOLLIP, TUBA1A, TXNDC5, TYR, UBE2N, UCHL1

Column: 41598_2024_51427_MOESM2_ESM.xlsx-8_ShScr_TMZ_Jensen_Enrichr-Unnamed_79
Caption: DMSO and shMfn1 TMZ cells, respectively, detected in three replicates per condition (Supplementary Dataset **S1**)  Supplementary Dataset S1
Genes (70): AAK1, ADSL, AGL, ALB, ANXA5, ANXA6, AP1M1, APEX1, ARPC2, ATP6AP1, CACYBP, CALD1, CALU, CANX, CAPRIN1, CDK2, CDV3, CLIC1, CLTC, COL1A1, CS, CTSB, CXCL1, CYCS, DCLK1, DNM2, DTD1, DYNC1H1, DYNLL2, EEF2, EHD3, EHD4, ERP44, FH, FUCA2, GOT2, GPI, HNRNPD, HYAL1, IGF2R, LCP1, LDHB, LIF, LNPEP, MAPK10, MOB4, MYO1C, NMT1, PA2G4, PICALM, PPT1, PRDX3, PSMA5, PSMA6, PSMB3, RAB11B, RDX, RPL17, SEC31A, SNX6, SOD1, ST13, TBCD, TIMP2, TOLLIP, TPI1, TYR, UCHL1, USO1, VAT1

Column: 41598_2024_51427_MOESM2_ESM.xlsx-8_ShScr_TMZ_Jensen_Enrichr-Unnamed_80
Caption: DMSO and shMfn1 TMZ cells, respectively, detected in three replicates per condition (Supplementary Dataset **S1**)  Supplementary Dataset S1
Genes (69): ABI1, AIMP1, ALB, ANXA1, AP1M1, ARPC2, BST2, CASP8, CCT5, CDK2, COPS5, CTNNB1, CTSC, CXCL10, CYB5A, CYCS, DYNLL1, EEF2, EHD1, EIF2S1, EIF4G1, EIF5, GALM, GNAO1, GNAS, GNB1, GSR, GSTP1, H3-3A, HEXA, HMGB1, HNRNPF, HSP90AA1, IDH1, IGF2R, ITGAV, L1CAM, LDHB, LIF, MAPRE1, MARCKSL1, MMS19, MSN, MYH9, NECAP2, PA2G4, PFAS, PGAM1, PLTP, PPP5C, PRDX2, PRDX6, PSAP, PSMA3, PSMA6, PSMB1, RAB10, RANGAP1, RDX, SDF4, SMPD1, SNX6, TIMM13, TPI1, TPP1, TRAPPC3, UBE2N, VAMP8, VPS37C

Column: 41598_2024_51427_MOESM2_ESM.xlsx-8_ShScr_TMZ_Jensen_Enrichr-Unnamed_81
Caption: DMSO and shMfn1 TMZ cells, respectively, detected in three replicates per condition (Supplementary Dataset **S1**)  Supplementary Dataset S1
Genes (71): AAK1, ACO1, ANXA1, ANXA6, BST2, CA6, CAD, CALM3, CDK2, COPS4, CRIP2, CTSB, CTSZ, DBN1, DCXR, DDB1, DLST, DYNLL2, EHD3, ELAVL1, FASN, FIS1, FLNA, FN1, FUBP1, GALM, GCLC, GFAP, GNAO1, GNAS, GNG12, GSN, GSR, GSTO1, HNRNPC, HNRNPK, HNRNPL, HSPA8, IDH2, IMPA1, ITGA6, ITGB1, L1CAM, LDHA, LGALS3BP, MAN2B1, NECAP2, NEDD4, NPC1, NSFL1C, P4HB, PLSCR1, PPT1, PRDX2, PRDX6, PSMA1, PSMA3, RAC1, RAET1E, RPL19, SDF2L1, SERPINI1, SNX5, SPTB, TBCD, TF, TIMP2, TPR, UBE2N, VAT1, VPS37B

Column: 41598_2024_51427_MOESM2_ESM.xlsx-8_ShScr_TMZ_Jensen_Enrichr-Unnamed_82
Caption: DMSO and shMfn1 TMZ cells, respectively, detected in three replicates per condition (Supplementary Dataset **S1**)  Supplementary Dataset S1
Genes (70): AAK1, ABRACL, ACO2, ALB, ANXA1, ATP6AP2, AXL, CALR, CCT5, CLTA, COL1A1, COPG1, CTNNB1, CTPS1, CTSB, CTSZ, CYCS, DNM1, DNM2, EEF2, EHD1, EIF6, FARSA, FERMT2, FIS1, FLNB, GAR1, GNAS, GNB1, GNB2, GPI, GRB2, HK2, HNRNPD, HSP90AA1, HSPA8, IDH2, IMMT, ITGA4, ITGAV, LDHA, LIF, LIMA1, MCM3, MDH1, MSN, NCSTN, NECAP1, OAF, PA2G4, PAFAH1B1, PAICS, PICALM, PLSCR1, PPT2, PSMA4, PSMA5, RAET1E, RHOA, RPLP2, RPS26, RRM2, SDF4, SLC25A5, SORT1, TF, TOLLIP, TYR, UCHL3, VAPA

Column: 41598_2024_51427_MOESM2_ESM.xlsx-8_ShScr_TMZ_Jensen_Enrichr-Unnamed_83
Caption: DMSO and shMfn1 TMZ cells, respectively, detected in three replicates per condition (Supplementary Dataset **S1**)  Supplementary Dataset S1
Genes (69): AAK1, ABI1, ADI1, AKR1B1, ANXA2, ANXA5, ATP6V1H, CAD, CALM3, CAPRIN1, CD9, CDH13, CLTC, COL1A1, CPE, CS, CTNNB1, CXCL10, CYCS, DBNL, DCLK1, DNAJC3, EHD1, EHD3, EIF4G1, FARSB, FLNC, GALK1, GALNT2, GAPDH, GGH, GNAS, GNB1, HSPA2, HSPA8, ITPA, MMS19, MOV10, NCSTN, NECAP1, NME1, P4HB, PLEC, PPT1, PRDX5, PRDX6, PSMA1, PSMA4, PSMA6, PSMB4, PSMB6, PTPN11, PYGB, RAB14, RAC1, RBM3, RCC2, RPL19, RPL35A, SERPINB8, SOD2, SSBP1, TBCA, TCP1, TECPR1, TIMP1, TOLLIP, UBE2M, VAMP8

Column: 41598_2024_51427_MOESM2_ESM.xlsx-8_ShScr_TMZ_Jensen_Enrichr-Unnamed_84
Caption: DMSO and shMfn1 TMZ cells, respectively, detected in three replicates per condition (Supplementary Dataset **S1**)  Supplementary Dataset S1
Genes (67): AGRN, ALB, ALDOC, ANXA1, ANXA5, AP2A1, ARF1, ARHGAP1, BAX, BST2, CALR, CALU, CAPRIN1, CCT6A, COPS5, CTSD, CYCS, DNAJC3, EEF2, ENAH, EPHX1, FASN, GAPDH, GLRX3, GNAS, GPI, GRB2, GUSB, HNRNPL, HSPA1A, HSPE1, HSPH1, ITM2B, LGMN, M6PR, MAP1LC3B, MATN2, MCM2, MGAT4B, MSN, NAE1, NAP1L1, NEDD4, NPM1, P4HB, PIN1, PLAUR, PPP5C, PRDX5, PSMA1, PSMA2, PSMA3, PSMB5, PSMB7, RAB14, RCC2, RCN1, RPS25, RPS26, SOD1, TF, TKT, TNFRSF1A, UPF1, VWA5A, YKT6, YWHAE

Column: 41598_2024_51427_MOESM2_ESM.xlsx-8_ShScr_TMZ_Jensen_Enrichr-Unnamed_85
Caption: DMSO and shMfn1 TMZ cells, respectively, detected in three replicates per condition (Supplementary Dataset **S1**)  Supplementary Dataset S1
Genes (66): ACO2, AKR1A1, ALB, ALDOB, AP2A2, APEX1, ARCN1, ARF5, ASS1, ATP6AP1, CAD, CALM3, CALR, CANX, CD9, CIAPIN1, CLTB, CORO7, CPE, CTSC, CTSD, CTTN, DLD, DNM2, DUSP3, DYNC1I2, DYNLL1, EHD1, EHD3, EIF5, FARSB, FASN, GNAS, HDGF, HNRNPD, HNRNPK, HSPA2, HSPH1, ITGB1, LGMN, LNPEP, M6PR, MAP4, MDH1, MMS19, MOV10, NAA15, NSFL1C, OAF, PFAS, PICALM, PLEC, PRDX4, PRDX6, PSMA2, PSMA4, PSMB3, PSMB4, PTPRS, RHOA, RPS26, RPS28, SORBS1, STAT1, UCHL1, YWHAZ

Column: 41598_2024_51427_MOESM2_ESM.xlsx-8_ShScr_TMZ_Jensen_Enrichr-Unnamed_86
Caption: DMSO and shMfn1 TMZ cells, respectively, detected in three replicates per condition (Supplementary Dataset **S1**)  Supplementary Dataset S1
Genes (67): AAK1, ALB, ANXA1, ANXA2, ARPC2, ATIC, ATP6V1B2, CACYBP, CALR, CANT1, CANX, CDK2, CLTA, CLTB, CP, CPE, CTSB, CTSC, DCLK1, EHD4, EIF5, EIF6, EPB41L2, FERMT2, GART, GPI, GSS, HNRNPK, HSP90AB1, IMPA1, ITM2B, ITM2C, KTN1, LNPEP, MMS19, NES, NIT2, NUCB1, OAF, PAFAH1B1, PICALM, PLTP, PPP5C, PPT1, PRDX4, PSMA1, PSMB1, PSMB5, RANGAP1, RHOA, RPL12, RPL13A, RPS20, RPS25, SGSH, SOD1, STAM, STAT1, SUGT1, TBCA, TCN2, TCP1, TF, TKT, TMEM106B, UGDH, VAMP8

Column: 41598_2024_51427_MOESM2_ESM.xlsx-8_ShScr_TMZ_Jensen_Enrichr-Unnamed_87
Caption: DMSO and shMfn1 TMZ cells, respectively, detected in three replicates per condition (Supplementary Dataset **S1**)  Supplementary Dataset S1
Genes (68): AAK1, ADI1, AP2A1, AP2B1, ARF5, CALM3, CALU, CASP8, CD9, COL1A1, COPG2, CORO7, CPE, CS, CTNNB1, DCTN2, DLD, DNAJA1, DYNLL2, EHD3, EIF5, EPB41L2, FARSA, FASN, FLNA, GAPDH, GFAP, GM2A, HNRNPC, HNRNPK, HSP90AB1, ITGA6, ITGB1, ITPA, LAMA4, MANBA, MAPRE1, MDH2, MTPN, MYH10, NES, PAFAH1B2, PLSCR1, PRDX1, PRDX6, PRKG1, PRPF19, PSMA2, PSMB2, PYGB, RANGAP1, RPLP2, RPS27, RPS28, RPS3A, SLC25A5, STAM, TECPR1, TKT, TMEM106B, TNFRSF1A, TOLLIP, TPI1, TPT1, TXNRD1, TYR, VPS37C, YWHAB

Column: 41598_2024_51427_MOESM2_ESM.xlsx-8_ShScr_TMZ_Jensen_Enrichr-Unnamed_88
Caption: DMSO and shMfn1 TMZ cells, respectively, detected in three replicates per condition (Supplementary Dataset **S1**)  Supplementary Dataset S1
Genes (60): ACTL6A, AIFM1, ALDOA, AP1G1, APEX1, ARF1, ARF5, CALM3, CALU, CANX, CAPRIN1, CCT6A, CD44, CORO7, CP, CTSB, CYCS, DBNL, DLD, DNM1, EEF2, EIF6, ENG, ETFB, FASN, FERMT2, FKBP1A, GAPDH, GFPT1, HEXB, HYOU1, IGF2R, ITM2B, ITM2C, ITPA, NME1, OLA1, PAFAH1B2, PFAS, PFKM, PRDX1, PSMB3, PSMC5, RAET1E, RANGAP1, RPL11, RPL13, RPS23, SAE1, SEC23A, SERPINH1, SNX5, TCP1, TFPI, TIMP1, TOLLIP, TPT1, USP9X, VPS37B, YWHAE

Column: 41598_2024_51427_MOESM2_ESM.xlsx-8_ShScr_TMZ_Jensen_Enrichr-Unnamed_89
Caption: DMSO and shMfn1 TMZ cells, respectively, detected in three replicates per condition (Supplementary Dataset **S1**)  Supplementary Dataset S1
Genes (61): ACTR3, ALDH2, ANXA1, ANXA5, ARCN1, ARF4, ARHGAP1, BAX, CALR, CAMK2D, CANX, CD44, CLTC, COPG1, COPG2, DBN1, DLD, DNAJA1, DNM2, FARSB, FERMT2, FLNB, GALK1, GNAS, GNB1, GRB2, H4C1, HNRNPF, HSPA1A, HYAL1, IGF2R, ITGB1, LAMC1, LASP1, MANF, NAPA, NME1, NMT1, PAFAH1B1, PAFAH1B2, PAPLN, PDXK, PFKL, PFKM, PSMB1, PTPN11, RCC2, REXO2, RHOA, RPLP1, RPS24, SERPINH1, ST3GAL4, STRN3, STX12, TECPR1, TOLLIP, TPP1, TYR, UPF1, USO1

Column: 41598_2024_51427_MOESM2_ESM.xlsx-8_ShScr_TMZ_Jensen_Enrichr-Unnamed_90
Caption: DMSO and shMfn1 TMZ cells, respectively, detected in three replicates per condition (Supplementary Dataset **S1**)  Supplementary Dataset S1
Genes (57): AAK1, AGRN, ANXA2, CALR, CCT3, CCT8, CDC42, CIAPIN1, CKAP5, COL1A1, CP, CTTN, DNM2, DUSP3, EIF4G1, ENG, FARSB, FH, FLNA, GAPDH, GFAP, GFPT1, GPI, HEXA, HINT1, HNRNPD, HNRNPF, ITM2C, MVP, NES, NMT1, NRP2, NUCB1, OAT, PAFAH1B1, PICALM, PPT1, PSMC5, RAB10, RPL12, RPL27A, RPL7A, RPLP0, RPS23, RPS27, SFN, SLC25A5, SMPD1, ST3GAL4, STX12, TBCA, TF, THBS1, TIMM13, UBA1, VWA5A, YBX1

Column: 41598_2024_51427_MOESM2_ESM.xlsx-8_ShScr_TMZ_Jensen_Enrichr-Unnamed_91
Caption: DMSO and shMfn1 TMZ cells, respectively, detected in three replicates per condition (Supplementary Dataset **S1**)  Supplementary Dataset S1
Genes (56): ACO2, ADSL, AGA, AHCY, AIMP1, ALB, ANXA1, ANXA6, AP2A2, ARF1, ATIC, CALU, CANX, CAPRIN1, CD44, CLIC4, CLTA, CLTC, COPG1, CORO7, CPE, CTTN, DLST, EEF1D, EIF2S2, ENG, ERP44, FH, FLNB, GAA, GNAS, GPI, HNRNPD, HSPD1, IDUA, IGF2R, ITGB1, LASP1, LIMA1, MET, MMS19, MOB4, PICALM, PSMC6, PYGB, RAB11B, RAB1B, RAB7A, SEC23A, SEC24C, SFN, ST3GAL6, TBCA, TIMP2, USO1, VAMP8

Column: 41598_2024_51427_MOESM2_ESM.xlsx-8_ShScr_TMZ_Jensen_Enrichr-Unnamed_92
Caption: DMSO and shMfn1 TMZ cells, respectively, detected in three replicates per condition (Supplementary Dataset **S1**)  Supplementary Dataset S1
Genes (59): AACS, ABRACL, ANXA1, AP2A1, ARHGAP1, ATIC, C1QBP, CAMK2D, CANX, CDH13, CDK2, CLTB, COL5A1, CPE, CST3, DAZAP1, DCTN3, DDB1, EHD1, EIF2S2, FH, FLNC, GAPDH, GDI1, GFAP, GSTP1, GUSB, HNRNPC, HNRNPD, HYOU1, IDUA, ITGB1, ITM2B, KXD1, LTA4H, MOV10, NAPA, NIT2, NRP2, PDHB, PPT1, PSMA7, PSMB4, PSMC3, PTPRS, PYGM, RAP2B, RHOA, RPL12, RPL18, RPS26, SEC24C, SERPINI1, SSBP1, ST3GAL6, TIMP1, TPI1, USO1, YWHAE

Column: 41598_2024_51427_MOESM2_ESM.xlsx-8_ShScr_TMZ_Jensen_Enrichr-Unnamed_93
Caption: DMSO and shMfn1 TMZ cells, respectively, detected in three replicates per condition (Supplementary Dataset **S1**)  Supplementary Dataset S1
Genes (60): ABCE1, ACTL6A, AHCY, AKR1B1, ALDOC, ANXA2, AP2A2, ATIC, BST2, CAPZB, CD44, CLIC4, CLTB, COPE, CTSD, CXCL10, CYCS, DBI, DBN1, DLST, DNM1L, DTD1, FABP5, FARSA, FERMT2, GANAB, GCLC, GNAI3, GPI, GPNMB, GRB2, GSTP1, HSP90AB1, ITM2B, LCP1, LTA4H, ME1, MMS19, NPC1, PCDHGB2, PPM1F, PSMA5, PSMB5, PSMB6, PSMC4, RAB10, RPL7A, RPLP0, RPS20, RPS26, RSU1, TF, TFPI, TPP1, TYRP1, UBE2K, VAMP8, VAPA, YKT6, YWHAE

Column: 41598_2024_51427_MOESM2_ESM.xlsx-8_ShScr_TMZ_Jensen_Enrichr-Unnamed_94
Caption: DMSO and shMfn1 TMZ cells, respectively, detected in three replicates per condition (Supplementary Dataset **S1**)  Supplementary Dataset S1
Genes (57): AKR1B1, ANXA4, ANXA5, CALM3, CALR, CCT5, CLIC4, CLN5, CLTA, COPE, CST3, CTSC, CTSD, DLST, DNAJC10, EFHD2, EHD1, EHD3, ENG, FARSB, GCLC, GMDS, GNAI2, GPC1, GPS1, HMGB1, HNRNPC, HSPD1, IDE, ITPA, MAPRE1, MARCKS, MDH1, NUDC, PAFAH1B1, PEPD, PFDN2, PHGDH, PICALM, PKD1L1, PSMA6, PSMA7, PSMB7, PSMC4, PTPRS, PYGB, RAP2B, RPL27A, RPS15A, RSU1, SGCE, SGSH, SRI, ST3GAL1, TF, TMEM106B, XPO1

Column: 41598_2024_51427_MOESM2_ESM.xlsx-8_ShScr_TMZ_Jensen_Enrichr-Unnamed_95
Caption: DMSO and shMfn1 TMZ cells, respectively, detected in three replicates per condition (Supplementary Dataset **S1**)  Supplementary Dataset S1
Genes (56): ANXA5, APEX1, ARF1, ATP1A2, BMP1, CALR, CALU, CAPZB, CDC42, CORO7, CST3, CTSB, CXCL1, DBN1, DUSP3, EHD4, ERC1, FARSA, FERMT2, GANAB, GAPDH, GPC1, GPI, HSP90AB1, ITGB1, LGMN, LRRFIP1, MAP1LC3B, ME1, NMT1, PCDHGB2, PFAS, PFKL, PLIN3, PRPF19, PSMA1, PSMA7, PSMB3, PSMB5, PSMB6, PSMC1, RAB7A, ROCK1, RPL19, RPS20, S100A10, SGCD, SGCE, SPP1, SRM, ST3GAL1, STAT1, TF, TIMM13, TMEM106B, VWA5A

Column: 41598_2024_51427_MOESM2_ESM.xlsx-8_ShScr_TMZ_Jensen_Enrichr-Unnamed_96
Caption: DMSO and shMfn1 TMZ cells, respectively, detected in three replicates per condition (Supplementary Dataset **S1**)  Supplementary Dataset S1
Genes (56): AACS, ANXA1, AP1G1, ATP1A1, BAX, CALR, CLTC, CPE, CTNNA1, DLST, DYNC1H1, EHD3, EHD4, EIF3L, ERC1, FARSB, FERMT2, GM2A, GNB2, GSTM2, GSTP1, HMGB1, HSP90AA1, HSPD1, KXD1, LGALS3BP, LMNA, LRRFIP1, MDH2, NAPA, NUTF2, OAF, PAFAH1B1, PGM2, PICALM, PPP3CA, PSMB1, PSMB2, PSMB6, PSMB7, PSMC1, PSMC2, PTPRS, PUF60, PURA, RAB7A, RBM3, RHOA, RPS24, S100A10, SGCE, SMPDL3A, TCN2, TECPR1, UGP2, WDR1

Column: 41598_2024_51427_MOESM2_ESM.xlsx-8_ShScr_TMZ_Jensen_Enrichr-Unnamed_97
Caption: DMSO and shMfn1 TMZ cells, respectively, detected in three replicates per condition (Supplementary Dataset **S1**)  Supplementary Dataset S1
Genes (57): ANXA1, ANXA4, AP1G1, ARHGAP1, CA6, CADM1, CLIC1, CLTB, DNM2, EHD4, EIF4G1, FARSB, FLNA, GLOD4, GMDS, GNB1, GNB2, GPI, GSTM2, HYOU1, IMPA1, ITGAV, ITGB1, ITM2B, LMNB1, MANBA, MTPN, MVP, NAPG, NEO1, NES, NPM1, NRAS, PAFAH1B2, PLIN3, PSMA7, PSMB3, PSMB7, PSMC2, QSOX1, RAB14, RAB7A, RPL13, RPS20, RPS3, SGCD, SPATS2L, SPP1, STX12, SYNCRIP, TCP1, UCHL1, UGP2, USP9X, VAMP8, YWHAB, YWHAE

Column: 41598_2024_51427_MOESM2_ESM.xlsx-8_ShScr_TMZ_Jensen_Enrichr-Unnamed_98
Caption: DMSO and shMfn1 TMZ cells, respectively, detected in three replicates per condition (Supplementary Dataset **S1**)  Supplementary Dataset S1
Genes (58): ACTL6A, AGA, ALB, ANXA1, ARCN1, ARF1, ARF4, ARHGAP1, CADM1, CAMK2D, CASP8, CCL5, CCT3, CLTB, COPE, COPG2, DDB1, DLD, DNAJA2, DNM1L, DYNC1I2, FLNA, FLNC, GM2A, GNAI2, GNAS, GNB2, GRB2, GSN, HINT1, HYAL1, ITGA4, ITGB1, MAPK1, MMS19, NAA25, NAPA, NRAS, PGLS, PSMB4, PSMB6, PYGB, QSOX1, RAB1A, RPL14, RPLP1, RPLP2, RPS23, RPS3, SERBP1, SPTAN1, ST13, TECPR1, THBS1, TKT, UCHL1, VAMP8, YBX1

Column: 41598_2024_51427_MOESM2_ESM.xlsx-8_ShScr_TMZ_Jensen_Enrichr-Unnamed_99
Caption: DMSO and shMfn1 TMZ cells, respectively, detected in three replicates per condition (Supplementary Dataset **S1**)  Supplementary Dataset S1
Genes (56): AHCY, ANXA2, ANXA5, ARF1, ARPC1B, CAMK2D, CIAPIN1, CLTA, CPE, CSTB, CTNNA1, DLD, ECM1, EIF4E, EIF5B, FLNB, FUCA1, GNB1, GPI, GUSB, HSPD1, ITGAV, ITM2C, LYPLA2, MAPK1, MDH1, NEO1, NIT2, OLA1, P4HB, PFKM, PICALM, PPT1, PRPF19, PSMA5, PSMA6, PSMA7, PSMB4, PSMB5, PSMB7, PSMC5, RAB7A, RPL18, RPLP1, RPS3, SERPINB8, SGCD, SMPD1, SPATS2L, ST13, TIMP1, TIMP2, UCHL1, VPS4B, YKT6, YWHAE

Column: 41598_2024_51427_MOESM2_ESM.xlsx-8_ShScr_TMZ_Jensen_Enrichr-Unnamed_100
Caption: DMSO and shMfn1 TMZ cells, respectively, detected in three replicates per condition (Supplementary Dataset **S1**)  Supplementary Dataset S1
Genes (57): AAK1, ACP1, AGA, AGRN, AKR1B1, ANXA6, ARF1, ARF4, CAB39, CALR, CCT8, CDC42, CDV3, CLIC1, CLIC4, CORO7, CPE, CTNNA1, DCTN2, DDB1, ERC1, FLNA, FLNC, FUCA1, FUCA2, GAA, GART, GPC6, GRB2, ITGB1, LAMTOR3, LDLR, NAPA, NUDC, PDLIM5, PFAS, PLAUR, PSMA6, PSMB2, PSMB4, PSMB5, PSMC6, QSOX1, RAP2B, RPLP0, RPLP1, RPS24, SEC23B, SIAE, SPTAN1, STAT1, TIMP2, TYRP1, UBE2K, UPF1, WDR1, XPO1

Column: 41598_2024_51427_MOESM2_ESM.xlsx-8_ShScr_TMZ_Jensen_Enrichr-Unnamed_101
Caption: DMSO and shMfn1 TMZ cells, respectively, detected in three replicates per condition (Supplementary Dataset **S1**)  Supplementary Dataset S1
Genes (55): AACS, AGA, ANXA1, ATP1A2, CCT8, CLTC, COPG1, CTTN, DCTN3, DUSP3, EIF3A, FUCA2, GPC6, GPI, GSS, HSP90AB1, ITGA4, ITM2B, LGALS3BP, LMNB1, MAN2B1, NEO1, NRAS, PAFAH1B2, PAK2, PDCD6, PKD1L1, PPT1, PSMA3, PSMA5, PSMB2, PSMB3, PSMB5, PSMC3, RAC1, RDX, RPL7A, RPLP0, RPLP1, RPS2, RPS23, SDF4, SF3B1, SIAE, SNCA, STAT1, STX12, TECPR1, UBE2M, UPF1, VAMP8, YBX1, YKT6, YWHAG, YWHAZ

Column: 41598_2024_51427_MOESM2_ESM.xlsx-8_ShScr_TMZ_Jensen_Enrichr-Unnamed_102
Caption: DMSO and shMfn1 TMZ cells, respectively, detected in three replicates per condition (Supplementary Dataset **S1**)  Supplementary Dataset S1
Genes (55): ANXA1, ARF1, ARPC1A, ASAH1, ATP1A1, ATP1A2, ATP6AP1, CALR, CCL5, CLIC1, CLTC, CPE, CTNNA2, DBNL, DNM1L, DTD1, DYNC1H1, ENG, FABP5, GUSB, H3-3A, IMPA1, ITM2B, LAMB2, LASP1, NPC1, PDLIM5, PRKG1, PRMT5, PRPF19, PSMA1, PSMA6, PSMB1, PSMB2, PSMB3, PTPRS, RDX, RHOA, RPL19, RPS23, SEC23B, SEC24C, SNCA, SORBS1, SORT1, SRI, TCP1, TECPR1, TIMP1, TNPO3, UBE2D2, UBE2M, USO1, YWHAB, YWHAE

Column: 41598_2024_51427_MOESM2_ESM.xlsx-8_ShScr_TMZ_Jensen_Enrichr-Unnamed_103
Caption: DMSO and shMfn1 TMZ cells, respectively, detected in three replicates per condition (Supplementary Dataset **S1**)  Supplementary Dataset S1
Genes (56): AGL, AHNAK, AKR1B1, ANXA2, ARF1, ATIC, ATP6AP2, AXL, CDH13, CLTB, CLTC, COPE, CSE1L, CTSD, DYNC1H1, ELAVL1, FH, FN1, GALNT2, GLRX3, GNAI2, GSR, H3-3A, HEXB, HINT1, HSP90AA1, HSPD1, IMMT, ITGA4, ITM2C, LAMB2, NPC2, NRP2, OAF, OLA1, PGM1, PKLR, PRKG1, PSMA4, PSMB1, PSMB3, PSMC4, RPL19, RPLP2, RPS23, RPS4X, SEC13, SERPINI1, SPP1, SRI, TECPR1, TIMM13, TNFRSF1A, TPI1, TSNAX, YKT6

Column: 41598_2024_51427_MOESM2_ESM.xlsx-8_ShScr_TMZ_Jensen_Enrichr-Unnamed_104
Caption: DMSO and shMfn1 TMZ cells, respectively, detected in three replicates per condition (Supplementary Dataset **S1**)  Supplementary Dataset S1
Genes (52): ACTL6A, AHSA1, AP2B1, APEX1, ARCN1, ARPC1A, ATIC, ATP6AP1, ATP6V1B2, CAD, CAPZB, CCT4, CLIC4, CLTA, CRIP2, CST3, CTSB, DBNL, ECM1, EIF5B, FKBP1A, FLNA, FN1, GSTP1, HEXA, IDUA, ITM2B, ITM2C, LMNB1, MAPK1, MARCKSL1, MDH1, MFGE8, NAGA, NME1, NUDC, PA2G4, PAIP1, PLAUR, PLOD1, PSMB1, RPL35A, RPL7A, RPS3, RPS4X, SPP1, SPTAN1, STAT1, STRN3, TCP1, TIMP1, YBX1

Column: 41598_2024_51427_MOESM2_ESM.xlsx-8_ShScr_TMZ_Jensen_Enrichr-Unnamed_105
Caption: DMSO and shMfn1 TMZ cells, respectively, detected in three replicates per condition (Supplementary Dataset **S1**)  Supplementary Dataset S1
Genes (54): AGL, ANXA5, APEH, ARCN1, ATP6AP2, CANX, CDC42, CLIC4, CLTB, COPE, CP, CTPS1, CTSZ, DUSP3, DYNC1H1, EFHD2, EIF4E, ELAVL1, FLNA, FLNB, GLRX3, GNAI3, GPC1, GPI, GSN, HSP90AA1, IMPA1, KTN1, LAMB1, LGALS3BP, MANBA, MAPK14, MET, NEDD4, PA2G4, PGM1, PLIN3, PSMC1, PSMC6, PTPRS, RANGAP1, RPL12, RPL7A, SELENBP1, SF3A1, SORT1, SYNCRIP, TKT, TMEM106B, TNFRSF1A, TUBA1A, TUBA1C, UPF1, XPO1

Column: 41598_2024_51427_MOESM2_ESM.xlsx-8_ShScr_TMZ_Jensen_Enrichr-Unnamed_106
Caption: DMSO and shMfn1 TMZ cells, respectively, detected in three replicates per condition (Supplementary Dataset **S1**)  Supplementary Dataset S1
Genes (52): ACTR1A, ADSL, ANXA1, ARF1, AXL, C1QBP, CAD, CD44, CKAP5, CLTA, CLTC, CP, CST3, CTSB, DLD, DUSP3, ERC1, FARP1, FLNB, GALNT2, GANAB, GART, GPI, GSR, HSP90AB1, HSPE1, KXD1, LMNB1, MANBA, MAPK1, MDH1, NAPG, NECAP2, NUCB1, PICALM, PLAUR, PRDX6, PSMC2, RPLP2, SLC25A5, SNCA, STAT1, SYNCRIP, TPI1, TUBA1A, TUBB4B, UROD, USO1, VAMP8, VAPA, VWA5A, YKT6

Column: 41598_2024_51427_MOESM2_ESM.xlsx-8_ShScr_TMZ_Jensen_Enrichr-Unnamed_107
Caption: DMSO and shMfn1 TMZ cells, respectively, detected in three replicates per condition (Supplementary Dataset **S1**)  Supplementary Dataset S1
Genes (55): ANXA1, AP2A1, ARPC1A, CACYBP, CHPF, CLTB, CS, CST3, DNASE2, ECM1, GART, GLB1, HINT1, HSP90AA1, HSP90AB1, HSPE1, ITM2C, LAMB1, LDLR, LRRFIP1, MDH1, MDH2, ME1, MET, NECAP1, NEDD4, NPM1, PAFAH1B1, PAFAH1B2, PLSCR1, PRDX6, PRMT1, PTPN11, PURA, RBM3, RHOA, RPL13, RUVBL2, SERBP1, SNCA, SOD1, SOD3, SPTB, STAT1, TIMM13, TIMP1, TPI1, TUBA1A, UPF1, VAMP8, VBP1, XPO1, YKT6, YWHAB, YWHAZ

Column: 41598_2024_51427_MOESM2_ESM.xlsx-8_ShScr_TMZ_Jensen_Enrichr-Unnamed_108
Caption: DMSO and shMfn1 TMZ cells, respectively, detected in three replicates per condition (Supplementary Dataset **S1**)  Supplementary Dataset S1
Genes (53): ACTL6A, AGL, ANGPT2, ANXA1, ANXA2, AP2A2, CIAPIN1, CLIC1, CLTA, CS, CTNNB1, CTSZ, DDB1, DLST, EEF1G, ENAH, ENG, FARP1, FLNA, GAPDH, GPC1, GSN, GSTO1, HEXB, HNRNPL, ITGB1, LDLR, MDH1, NAP1L1, NUCB1, NUDC, PAFAH1B2, PDLIM5, PHGDH, PKLR, PLSCR3, RAB11B, RAB7A, RANGAP1, RPL10A, RPL7A, RPLP2, RUVBL1, SNX12, SOD1, TINAGL1, TNFRSF1A, TPD52L2, TPI1, UCHL1, USP9X, VPS37C, XPO1

Column: 41598_2024_51427_MOESM2_ESM.xlsx-8_ShScr_TMZ_Jensen_Enrichr-Unnamed_109
Caption: DMSO and shMfn1 TMZ cells, respectively, detected in three replicates per condition (Supplementary Dataset **S1**)  Supplementary Dataset S1
Genes (54): ABRACL, ACTL6A, AGA, AGL, AGRN, AHNAK, ANXA2, AP2A1, ARF1, ASAH1, ATP6AP1, BAX, CD44, CLTB, CLTC, DNAJA1, DNM1, DUSP3, EHD1, ERC1, FKBP1A, GAA, GNPDA1, GSS, GYS1, HEXA, HEXB, HNRNPL, KIF5B, MAPK1, MDH2, NAPA, NPC1, P4HB, PAFAH1B1, PFKL, PKLR, PKM, PSMA4, PSMA5, RAC1, RPL18, RPLP2, SGCE, SORBS1, SORT1, SPTAN1, TOM1, TPI1, TUBA1A, USP9X, VAMP8, VWA5A, WASF2

Column: 41598_2024_51427_MOESM2_ESM.xlsx-8_ShScr_TMZ_Jensen_Enrichr-Unnamed_110
Caption: DMSO and shMfn1 TMZ cells, respectively, detected in three replicates per condition (Supplementary Dataset **S1**)  Supplementary Dataset S1
Genes (52): ACTL6A, AHNAK, ANXA1, ANXA2, ANXA5, APEX1, ARCN1, ATP6V1B2, CACYBP, CASP8, CLTA, CLTB, COPG2, CTNNA2, CTSZ, CTTN, DNAJA1, DNM2, DTD1, EHD1, ENG, GAA, GNPDA2, HNRNPK, HSP90AB1, KPNA4, LAMP2, LRRFIP1, MDH2, NUDCD2, P4HB, PDCD6, PKM, PLSCR1, PPP1CA, PSMA6, PSMB6, PSMC5, PTPN23, RAB14, RAC1, RPL10, SCLY, SGCD, SIAE, SLC3A2, SORD, SORT1, STAT1, TJP2, UPF1, YWHAH

Column: 41598_2024_51427_MOESM2_ESM.xlsx-8_ShScr_TMZ_Jensen_Enrichr-Unnamed_111
Caption: DMSO and shMfn1 TMZ cells, respectively, detected in three replicates per condition (Supplementary Dataset **S1**)  Supplementary Dataset S1
Genes (54): ACTR3, ANXA4, AP2A1, AP2A2, AP2B1, ARCN1, AXL, C1RL, CASP8, CCT5, CLTA, CLTC, COPG1, CSF1, CTPS1, CTTN, DCT, EEF1D, EHD4, FH, FKBP1A, GLB1, GSTP1, HMGB2, HNRNPK, HSPD1, IDUA, KPNA2, MCM3, NEO1, NUCB1, NUDT21, NUTF2, PDLIM5, PFKM, PGAM1, PLSCR3, PSMA4, PSMB7, PSMC5, PSMC6, ROCK1, SOD1, TCP1, TXNRD1, UBE2D2, UPF1, VBP1, VIM, VPS37C, VWA5A, XPO1, YKT6, YWHAQ

Column: 41598_2024_51427_MOESM2_ESM.xlsx-8_ShScr_TMZ_Jensen_Enrichr-Unnamed_112
Caption: DMSO and shMfn1 TMZ cells, respectively, detected in three replicates per condition (Supplementary Dataset **S1**)  Supplementary Dataset S1
Genes (52): ABI1, ACTL6A, AGRN, AKR1B1, ANXA5, AP2A1, AP2A2, APEX1, APRT, CANX, CASP8, CCT3, CD81, CDC42, CLTB, CSE1L, DYNLL1, EHD4, EIF6, FABP5, FKBP1A, GM2A, GNAI3, GPC6, GPS1, GSTP1, KPNA3, LYPLA2, NAA15, NPC1, NUTF2, PKM, PLIN3, PSMA1, PSMB5, PSMC3, PSMC5, PSMC6, RAB11B, ROCK2, RPL13A, RPL19, SEC24C, STRAP, TIMP1, TMEM106B, TOM1, TXNL1, VBP1, VPS37B, YKT6, YWHAQ

Column: 41598_2024_51427_MOESM2_ESM.xlsx-8_ShScr_TMZ_Jensen_Enrichr-Unnamed_113
Caption: DMSO and shMfn1 TMZ cells, respectively, detected in three replicates per condition (Supplementary Dataset **S1**)  Supplementary Dataset S1
Genes (51): AP1G1, AP2A2, ATP6V1B2, CDH13, CLSTN1, CLTA, CTNNB1, CTSD, CTTN, CXCL1, DDB1, DLST, DYNLL2, EIF5B, EIF6, ERC1, FABP5, GLA, GPNMB, GSR, GSTP1, IST1, ITGAV, LAMTOR3, LDLR, MYH9, MYO1C, NEDD4, NPM1, NUDC, OAF, PFKP, PLAUR, PLIN3, PLOD1, PRCP, PSMB2, PSMC4, PSMC6, RAB10, RPL12, RPL13A, RPS3A, SERBP1, SERPINB8, SNCA, TCN2, TCP1, UCHL1, USP5, VAMP8

Column: 41598_2024_51427_MOESM2_ESM.xlsx-8_ShScr_TMZ_Jensen_Enrichr-Unnamed_114
Caption: DMSO and shMfn1 TMZ cells, respectively, detected in three replicates per condition (Supplementary Dataset **S1**)  Supplementary Dataset S1
Genes (51): ABI1, ABRACL, AGRN, ALDOC, ANXA1, AP2A1, APEH, APEX1, CCL5, CDV3, CLSTN1, DBN1, DCT, DDB1, DNAJA2, DNAJC9, EIF3B, ERC1, FABP5, FARP1, FASN, GAPDH, HK2, IDE, IL1RAP, ITGA6, MAPK14, MVP, NAPG, PGLS, PSMA5, PSMA6, PSMB3, PSMC3, RAB14, RAN, RAP2B, RHOA, RPS3A, SERBP1, SMPD1, SORT1, STAT1, TCN2, TCP1, TMEM106B, TMOD3, USO1, VAMP8, XPO1, YWHAG

Column: 41598_2024_51427_MOESM2_ESM.xlsx-8_ShScr_TMZ_Jensen_Enrichr-Unnamed_115
Caption: DMSO and shMfn1 TMZ cells, respectively, detected in three replicates per condition (Supplementary Dataset **S1**)  Supplementary Dataset S1
Genes (49): AGRN, ALDOA, ALDOB, ANXA1, AP2A2, AP2B1, APEH, CLN5, CNPY3, CRLF1, CTNNB1, DBNL, DDB1, EIF3G, EIF5A, FASN, GPC1, GSS, HK1, ITGA6, LAMC1, LCP1, NME1, NPC1, NUCB1, PAFAH1B1, PARK7, PSMA4, PSMA5, PSMA6, PSMB6, PSMC1, PSMC4, PTPN23, QSOX1, RAB7A, RAC1, RASA3, RNPEP, RPL13, SERBP1, SOD2, SRSF1, TIMM13, TMEM106B, TMOD2, TOLLIP, UROD, USP9X

Column: 41598_2024_51427_MOESM2_ESM.xlsx-8_ShScr_TMZ_Jensen_Enrichr-Unnamed_116
Caption: DMSO and shMfn1 TMZ cells, respectively, detected in three replicates per condition (Supplementary Dataset **S1**)  Supplementary Dataset S1
Genes (52): AGRN, ANXA2, ANXA6, AP2A2, APEX1, ATP6AP1, ATP6V1B2, ATXN2L, CANX, CCT3, CIAPIN1, COMT, CRLF1, CST3, CTNNB1, DLST, DNM2, FLNB, HAGH, HK2, HMGB1, LAMTOR3, LMAN2, MAP1LC3B, MAPRE1, MET, NEO1, PDCD6, PFKM, PGD, PLIN3, PPP1CA, PPT1, PSMA1, PSMA4, PSMA5, PSMA6, PSMB7, PVR, RAB11B, RAB7A, RAC1, RUVBL2, SLC25A5, SPTAN1, STAT1, STX12, THBS1, TOLLIP, TXNRD1, UGDH, VIM

Column: 41598_2024_51427_MOESM2_ESM.xlsx-8_ShScr_TMZ_Jensen_Enrichr-Unnamed_117
Caption: DMSO and shMfn1 TMZ cells, respectively, detected in three replicates per condition (Supplementary Dataset **S1**)  Supplementary Dataset S1
Genes (45): ABRACL, ACLY, ACP1, AGA, AHSA1, ATP6V1B2, ATXN10, CASP8, CCT2, CPZ, CTSD, DBN1, EEF1D, GAPDH, GLRX3, GPC1, HK1, HNRNPD, ILF3, ITGAV, LAMP1, MAP1LC3B, MET, NAPA, NUCB1, PDCD6, PGM1, PPT1, PSMA1, PSMA2, PSMA3, PSMA6, PSMA7, PSMB4, PSMC1, PTPN11, RAN, RUVBL1, SEC23A, SOD1, SORT1, SPP1, TKT, TMEM106B, UBE2D2

Column: 41598_2024_51427_MOESM2_ESM.xlsx-8_ShScr_TMZ_Jensen_Enrichr-Unnamed_118
Caption: DMSO and shMfn1 TMZ cells, respectively, detected in three replicates per condition (Supplementary Dataset **S1**)  Supplementary Dataset S1
Genes (46): AGA, AGRN, ALDOA, AP1G1, ASS1, CAD, CDC42, CDH2, CLIC1, CSE1L, DLD, GRN, HNRNPD, HNRNPH1, HSP90AA1, HYAL1, HYOU1, LDLR, MAP1LC3B, MAPK10, MTPN, MYH9, NUCLEOLIN, NUDC, PAFAH1B2, PFKL, PLEC, PLIN3, PSMA2, PSMA3, PSMA4, PSMB3, PSMB6, PSMC2, QSOX1, RANGAP1, RPL18, SEC24C, SLC25A4, SRSF2, TMEM106B, TOM1, TPT1, UBE2D2, YWHAG, YWHAQ

Column: 41598_2024_51427_MOESM2_ESM.xlsx-8_ShScr_TMZ_Jensen_Enrichr-Unnamed_119
Caption: DMSO and shMfn1 TMZ cells, respectively, detected in three replicates per condition (Supplementary Dataset **S1**)  Supplementary Dataset S1
Genes (46): ABI1, AHNAK, ANXA5, ANXA6, AXL, CAMK2D, CANX, CD44, CDH13, CKAP5, CSE1L, CTSB, DLD, DUSP3, ERP29, GART, GSN, HNRNPH1, HSP90AA1, HSPA1A, HYAL1, HYOU1, ITGA6, KPNA4, KXD1, LAMTOR3, MARCKS, NRAS, PLAU, PLOD3, PPP1CA, PPT2, PROS1, PSMA1, PSMA4, PSMB1, PSMB7, RAB1A, RAC1, SEC13, SIAE, SMPD1, SQSTM1, TCP1, TUBB3, XPO1

Column: 41598_2024_51427_MOESM2_ESM.xlsx-8_ShScr_TMZ_Jensen_Enrichr-Unnamed_120
Caption: DMSO and shMfn1 TMZ cells, respectively, detected in three replicates per condition (Supplementary Dataset **S1**)  Supplementary Dataset S1
Genes (47): AHCY, AHNAK, ALDOC, ANXA1, AP1G1, APEX1, BASP1, C1QBP, CANX, CASP8, CCL5, CMPK1, CTPS1, DBN1, DLD, DUSP3, EIF3L, ENG, GAPDH, HSPE1, ITGA6, KPNA2, KPNB1, LAMP2, LAMTOR3, LDLR, OAF, PABPC1, PAFAH1B2, PDCD6, PLIN3, PLOD1, PLOD2, PLOD3, PPT2, PRMT5, PSMA1, PSMA2, PSMB4, QSOX1, RPL14, SERPINI1, SOD1, TIMP1, TYRP1, YKT6, YWHAZ
